Paper: PMC13533648
Source: Rummagene, which extracts columns of genes from supplementary tables. Genes are given as human symbols even where the study used another organism, and not in the table's order.

Column: CAS-9999-0-s001.pdf-1-Human_ortholog
Genes (25): GAK, ULK3, BUB1, ADCK1, TGFBR1, TNK1, MAPK8, PRKAA2, AURKB, AURKA, ULK1, TEC, MAP3K15, KDR, TTN, ADCK5, SCYL2, TNK2, TRIM24, AKT1, TTBK1, BUB1B, VRK1, ALK, PRKCI

Column: CAS-9999-0-s001.pdf-2-CAMK1D
Genes (26): CDK8, CDK7, CDK1, CDKL1, CDC7, CDK10, CSNK1A1, TESK2, SCYL3, STYK1, NPR1, PRKACA, DCLK1, CSNK1A1L, CDK12, STK16, CDK5, COQ8B, CDK2, SCYL2, CAMK2D, STK32B, CAMKK1, CASK, CDK9, RIOK3

Column: CAS-9999-0-s001.pdf-3-TBCK
Genes (23): NCK1, CDC7, TSSK4, RYK, CSNK1E, SRPK3, CILK1, PRKG1, MAST1, VRK3, PBK, NIM1K, PXK, COQ8A, DGKE, CDK20, CSNK1A1, NPR1, DDR2, CSK, CSNK2A1, SBK2, MAP2K7

Column: CAS-9999-0-s001.pdf-4-DYRK4
Genes (26): CHEK1, MASTL, HIPK2, STK39, STK26, ETNK1, EIF2AK4, NPR2, NPR1, EGFR, FER, PTK2, PRKG1, DYRK3, MAPK15, GUCY2D, GRK5, STK36, MAP2K7, GRK3, GSK3B, HASPIN, CDC42BPA, CSNK1G3, CDK14, EPHB1

Column: CAS-9999-0-s001.pdf-5-JAK
Genes (27): MAP4K3, LRRK1, INSR, STK3, RPS6KA5, LIMK1, MAPKAPK3, MAP2K4, ATR, KSR1, MARK2, MKNK1, SBK1, ILK, NRBP1, MOS, MAP2K6, TBK1, CHUK, MAP3K4, PAK5, ERN1, CHEK2, PRKCA, STK11, MARK1, DYRK1B

Column: CAS-9999-0-s001.pdf-6-TTK
Genes (27): NEK8, MUSK, NLK, NDUFA10, PASK, PDPK1, MAP4K4, PIK3C2A, PAK3, EIF2AK3, NEK2, TRRAP, PAK1, PHKG2, PIK3CA, SPEG, MAPK11, NUAK1, PTK7, SMG1, PKMYT1, PDK3, PINK1, AAK1, MAPK14, MARK3, MYO3A

Column: CAS-9999-0-s001.pdf-7-CDK11B
Genes (27): MAPK1, RIOK1, PRKG2, RFK, PRKCD, PRKCA, TP53RK, ROCK1, PITPNM2, PRKX, GSK3A, PRKCE, RIOK2, IRAK4, DGKZ, PRKACA, BRAF, ACVR2B, PRP4K, RET, PKN2, PRKD1, FLT1, PLK1, PRKAR2A, BCR, NEK11

Column: CAS-9999-0-s001.pdf-8-ROR1
Genes (25): SNRK, SIK3, SYK, BRSK1, RPS6KC1, ACVR1, CIT, TAF1, SRPK2, MAP3K7, FRK, GSK3A, RPS6KA3, SLK, MYLK3, MAP3K9, RSKR, ROS1, STRADA, MYLK2, RPS6KB1, SIK2, SRPK3, SPHK1, PLK4

Column: CAS-9999-0-s001.pdf-9-TAOK1
Genes (15): TLK2, STK38, WNK1, BMPR2, WEE1, LATS1, PDGFRL, TRIB2, BMPR1A, MAP3K13, MTOR, TIE1, ATM, TSSK1B, PIK3R4
